Paper: PMC13741512
Gene lists read by software from the paper's tables and supplementary files (Rummagene). Names were converted to human gene symbols, whatever the organism studied; row order is not kept.

Column: 12889_2026_28128_MOESM1_ESM.docx-0-Item
Genes (8): KRT1, KRT10, KRT14, KRT3, KRT4, KRT5, KRT7, KRT9
